Gene lists read by software from the paper's tables and supplementary files (Rummagene). Names were converted to human gene symbols, whatever the organism studied; row order is not kept.

Genes (23): CCDC32, PCNP, COL3A1, UAP1, PEX11B, KLF10, SNRPC, CSPP1, PDIA3, INTS10, UPF2, NGLY1, NRGN, GPATCH4, SCAF1, ID1, NHERF2, CD200, C1D, ANP32A, OARD1, KCTD18, ERGIC2
Column: mmc10.xlsx-Sheet1-Table_S9_Age_prediction_model_based_on_NAD-modified_epitranscriptome_using_elastic_net_regression_related_to_Figure_6
Caption: 4.2; Pearson’s R = 0.90 and p = 1.4e-13 (Figure 6B and Tables S8, **S9**)  Table S9. Age prediction model based on NAD-modified epitranscriptome using elastic net regression, related to Figure 6

Genes (23): CCDC32, SNRPC, KLF10, INTS10, CD200, PDIA3, COL3A1, NBL1, ERGIC2, KCTD18, SCAF1, UPF2, OARD1, C1D, NHERF2, UAP1, GPATCH4, PCNP, CSPP1, PEX11B, ANP32A, NGLY1, NRGN
Column: mmc10.xlsx-Sheet1-Unnamed_2
Caption: 4.2; Pearson’s R = 0.90 and p = 1.4e-13 (Figure 6B and Tables S8, **S9**)  Table S9. Age prediction model based on NAD-modified epitranscriptome using elastic net regression, related to Figure 6

Genes (567): CNBP, OAT, NCR3, FTCDNL1, FAM227B, ANXA3, ACOT4, NEXN, TMEM117, COX6C, PRPF40B, FMO4, NDUFB5, RPGRIP1L, ZNF575, SNX3, ANAPC13, METTL22, STAC3, KCTD18, FKBP1B, RPS26, STEAP4, PRKCH, UAP1, RPS27L, PPBP, ARMC6, GAR1, JAKMIP1, SUSD3, IER3IP1, PFDN1, MTCH2, MTIF3, F8, RGS1, CCL2, TAF3, AP3S1, RPS27, USF2, DRAP1, MORN2, CD40LG, S100A11, CISD1, THAP1, HADHB, LRRC28, PSMC4, S100A10, CABP4, SEPTIN4, MOB4, ZNF426, IWS1, ZCRB1, IDH2, BBOF1, NSRP1, RTL8A, PRIM1, TCAIM, PLGRKT, SNX6, PCSK1N, UBE2L6, CHCHD10, CARD16, RBM17, AK6, PNPLA2, STMP1, TNFRSF17, SNRPC, ELOC, UBE2E1, TALDO1, CLEC4E, METTL5, COL4A2, INTS10, DTX3, CWC22, CCL3L3, BNIP1, ATP5MK, MAP1LC3A, RING1, CD40, PLAAT4, SNRPG, SPATA33, DCPS, GNLY, MTX1, ZNF771, ANKRD9, CASP8, FPR3, NUP35, CLPTM1, GTPBP4, LPCAT4, HSF4, NUCB2, KCTD6, EFL1, RTN2, ATP5MF, AK9, TSC22D3, PPID, ANP32A, SNTA1, TMOD1, ATP1A3, FN3K, LDHA, ZNF468, NUTF2, ERGIC2, BEX4, ELOA, ASNSD1, GBP3, DERL2, TIMP1, CDC42, ZMAT2, KLRF1, TGFB1, TUBB4A, CHPT1, DPH6, PYHIN1, CXCL10, CST3, FAM161A, PIGF, EIF1B, LIPT1, ZC4H2, ZNF37A, DCN, CENPW, PCBP1, THAP6, CSTA, RPF2, FRG1, TTC38, APOBEC3H, RPL26L1, ZNF610, S100B, GZMK, SETD9, RNASE3, TXN, C1orf162, COTL1, ZDHHC3, TAF15, TRAPPC3, RBP7, CYBB, NENF, ATP5F1E, SDHAF4, ABI3, RGS18, DYNC2LI1, GMPR, PDCD5, FCER1G, CD8A, RBPMS2, SLC31A2, PLA2G7, C14orf93, MKS1, CLEC9A, ATP5PF, IFT80, RAD23A, CWF19L2, COL12A1, POTEE, GPATCH4, CCDC85B, PDIA3, TCN1, RPLP2, AMN1, NEK11, S100Z, DERA, TMEM116, COL3A1, LCP1, NIT2, CD3E, MTERF1, TNC, HNRNPH3, MAK16, GPR3, SIRPB2, CENPU, CEBPZOS, OMA1, HCST, ABHD5, MFAP1, SPACA9, DBNDD1, EVI2B, MYCT1, FPR1, P4HA2, HDGFL2, TSHZ2, GLUL, STX8, RNF146, ALG6, PCBD1, PCNP, KLRK1, SRFBP1, DMKN, MT2A, VBP1, PTMS, FXYD5, OR4D1, RPL6, HMMR, PEX11B, RBFA, CEP15, ZNF385A, ECHDC1, SMAP1, LYZ, HBA1, DNASE1L3, ATIC, GTF2H5, GTF2H2, WASHC3, CITED4, PRELID3B, ZBED5, TRMT10C, NIT1, RBMX2, TAF12, FAM114A1, CUL1, ACP1, NDRG3, IPPK, MMAA, NHERF2, UPF2, NUDT7, NDUFC1, HAT1, SLC16A11, SCN1B, TMEM109, PLP2, COPS7A, SMKR1, IMPA2, CD200, APH1B, ALOX5AP, CUTC, ITGB1, ABITRAM, ESF1, IGF2BP2, NDUFA3, EXT2, CDC42EP1, SLC17A5, FAAP24, KLRC3, SH3BGRL, RAB3A, FKBP2, MED4, COL4A1, TAF9, ZNF616, CGRRF1, LAPTM4B, KIZ, SLC25A19, LSMEM1, PGLYRP1, EIF4EBP3, STX17, POP4, ZNF528, STC2, POLR2K, BOLA3, SPCS1, AKAP9, SKIC8, SCAF1, CD2, IDH3A, MTHFD1L, NFIX, TTF1, CAPZA1, DEPTOR, RPL28, GLIPR2, SNRPB2, ZNF22, SHLD2, TSLIG1, ELOB, RNLS, EEF1AKMT1, GPX3, CD69, NXPH4, FIGNL1, ZC3H15, FANCA, ID3, TEX30, PDLIM1, FASTKD3, GNG5, RCBTB2, BABAM2, POU2AF1, ATP6V1E1, VDAC1, CCL4, ENPP2, RHBDD2, TGFB1I1, LPAR6, SUB1, BTLA, COPZ1, JKAMP, HIGD1A, KALRN, SFRP1, ODAD4, MED27, PPDPF, POT1, NGLY1, NDC80, PTGER4, TEX9, RGS2, POLR3F, GGPS1, CYC1, COL1A2, GPATCH11, LY96, SCFD1, CINP, CTBP1, APOO, UBA2, RNF208, ZNF146, PA2G4, KRT86, RTRAF, HSF2, IFT52, ZNF449, VIT, NTRK3, TICAM1, HP1BP3, GEMIN6, FBXO7, ATP6V1D, KRT10, TRIP10, SDF4, ABLIM2, UFSP2, PTS, CAV1, MATN2, FKBP1C, KIN, MEIS1, SHISA4, SAP18, DLEU7, RPL7, WASHC2A, R3HDM4, TMEM158, SFR1, FZD6, TNFRSF10C, SHD, UBE2Q1, SKA1, CD27, SKP1, GPR18, MGST3, ZCCHC10, CCL3, CKAP2, NUDT15, LYRM2, DNAJC6, LIN7B, TATDN1, C20orf96, ISOC1, CD58, KGD4, COL7A1, ECI2, CUL4B, MRPL13, EMC2, PABPC3, APOE, REEP3, UQCRC2, FOXP3, TMEM126A, GPR137, PCYT1B, LILRB2, RPL22L1, PARPBP, KLF10, ARPC1A, METAP2, TMEM60, HMGN5, PDE9A, KHSRP, CETN3, GLOD4, GSTM2, KCNMB1, ZNF821, ANTXR1, SMIM8, NRSN2, HAPSTR1, NDUFB4, KLRD1, LYSMD2, BATF2, RWDD2A, UQCC5, SYTL3, RPL7L1, ATOX1, LAMP5, TANK, SHISA8, CALM2, MISP3, FHL1, CBLL1, OXSM, VEGFB, SMAGP, GPR34, LAG3, LXN, TVP23B, C1D, SNCA, TRMT10A, RTP4, DNM1L, UQCR10, APOBEC3D, CTTN, SPATC1L, CSPP1, HBB, BCAP29, ETV7, MAP1B, GGACT, ARPC4, HGD, PAK1IP1, ATP6V0E1, LIMS2, GFPT2, MRPS35, HMGN3, PDE6G, DNAH6, PDCL3, ARRDC3, MAGOH, TXNDC9, MED31, NQO1, COPS8, METTL18, COMMD8, CLIC3, CFL2, PCIF1, RPS15, RPN2, IFT25, RXFP2, OARD1, SLC35F6, YIPF1, NUP37, BAG5, SMIM19, ZNF837, LSM7, GAPT, VDAC3, RAB3GAP1, CLEC4D, THOC7, CDT1, NRGN, HMGN1, PEG10, ZNF80, SUMO1, LAMTOR1, LY6G5C, TPK1, CNN2, CASP3, MYL9, C12orf75, DCTN6, ERRFI1, MGST1, ERCC8, LGALS12, CCNB1IP1, ATP6V1G1, CCDC112, MDH1, CCDC32
Column: mmc7.xlsx-Sheet1-Table_S6_Lists_of_NAD-RNAs_in_each_age-associated_cluster_related_to_Figure_5
Caption: we grouped age-associated trajectories into two major clusters using hierarchical clustering (Figure 5C and **Table S6**)  Table S6. Lists of NAD-RNAs in each age-associated cluster, related to Figure 5

Genes (579): TMEM117, KGD4, IPPK, PEG10, EFL1, PCNP, RPS27L, CASP8, RPN2, LIN7B, ARRDC3, MAP1LC3A, PLP2, CHPT1, MDH1, PCBD1, MMAA, LY6G5C, TBCE, ABLIM2, RPL6, MT-CO3, TAF3, ACOT4, MED4, GPR137, HAT1, NGLY1, TCAIM, COL7A1, PPBP, LAG3, CD69, DERL2, TIMP1, LYSMD2, CNN2, RING1, CD58, KRT86, PEX11B, CD2, CINP, RBMX2, MYCT1, C20orf96, UBE2L6, STMP1, PTS, RPLP2, CLEC4D, IFT25, FXYD5, SRFBP1, MTX1, CLEC4E, NDUFA3, NEXN, RAB3GAP1, EEF1AKMT1, SNRPC, VBP1, DCTN6, HCST, ZNF146, SUSD3, PDIA3, GGPS1, LILRB2, MTERF1, DTX3, TRMT10A, HADHB, POTEE, NFIX, METTL18, ATP5F1E, POP4, POT1, MORN2, FTCDNL1, ZNF22, LGALS12, DYNC2LI1, AMN1, PTMS, BEX4, MT-ND6, CNBP, FOXP3, VEGFB, RBP7, FBXO7, COPS8, UBE2Q1, MRPL13, ODAD4, ZDHHC3, GPR18, EXT2, FPR1, VIT, LIPT1, SKA1, ANTXR1, THAP1, ATP6V1D, TNC, FKBP1B, SNRPG, FAM227B, SHISA8, CLEC9A, HP1BP3, ZNF449, LRRC28, DCN, CD200, PRELID3B, KALRN, ZNF528, TXN, EMC2, MEIS1, CTTN, SLC31A2, BTLA, SFRP1, SFR1, PA2G4, FASTKD3, RTRAF, CUL4B, MATN2, ZNF616, GTPBP4, ZNF771, CITED4, OARD1, ECI2, MT-CYB, SNX3, COL4A2, DNASE1L3, RXFP2, BAG5, SH3BGRL, RPGRIP1L, SPCS1, SNRPB2, COL12A1, TTC38, CKAP2, ATP6V1E1, NDUFB4, NUTF2, COL4A1, TMEM116, LXN, APOE, SDF4, ARPC4, LAMTOR1, DNM1L, ITGB1, PNPLA2, MT2A, EIF1B, LY96, CD27, RPL28, COL1A2, KLRC3, CCDC32, CALM2, JAKMIP1, CGRRF1, CARD16, DBNDD1, TSC22D3, CXCL10, CST3, NQO1, ELOA, FN3K, SNTA1, GAPT, COL3A1, PCBP1, PAK1IP1, ABHD5, ALG6, AK9, TMEM158, ATP5MF, TAF15, NUP35, ENPP2, DLEU7, TATDN1, GFPT2, TAF9, CTBP1, CDT1, ATP6V0E1, CLIC3, HSF2, RBPMS2, SUB1, NIT1, APOBEC3H, NENF, MYL9, GNG5, SHISA4, THOC7, VDAC3, ELOC, MAGOH, IFT52, SKIC8, METAP2, BNIP1, TNFRSF17, LIMS2, UQCRC2, PRPF40B, CD3E, MGST3, PSMC4, CUTC, TMEM109, GPATCH11, ELOB, PDCD5, C12orf75, CISD1, C1orf162, RNASE3, THAP6, GGACT, TALDO1, KHSRP, RTP4, CCNB1IP1, MISP3, SPACA9, PCSK1N, SETD9, GZMK, ATP1A3, RGS2, GMPR, CWC22, SPATA33, METTL5, DPH6, PDE6G, SKP1, TRMT10C, MTHFD1L, GPR34, NUDT15, MKS1, HMGN5, ARMC6, RPF2, TEX30, UPF2, ESF1, ZC4H2, GPX3, CD40, PARPBP, RPL26L1, INTS10, RTN2, RGS18, SLC35F6, CAPZA1, RPS27, KIN, COPZ1, NDRG3, RPS26, C1D, RNF208, PLAAT4, PLGRKT, MED27, CDC42, ZNF426, ANAPC13, SMIM8, HNRNPH3, EVI2B, UAP1, NXPH4, KRT10, LAMP5, CENPW, FANCA, SUMO1, COMMD8, TANK, CCL3L1, PLA2G7, SHLD2, RPL7L1, ZC3H15, DCPS, MT-ND4L, TSHZ2, TGFB1I1, CAV1, NDC80, ZNF468, MTCH2, SLC16A11, CABP4, MT-ND4, RWDD2A, SLC17A5, R3HDM4, AKAP9, HIGD1A, BATF2, NUDT7, TRAPPC3, KCNMB1, ZNF37A, SNCA, GLIPR2, PYHIN1, STX17, NDUFB5, PFDN1, OMA1, MT-ND2, BOLA3, WASHC3, NHERF2, ANP32A, CSTA, GTF2H5, ANXA3, JKAMP, UBE2E1, SPATC1L, SMAGP, TGFB1, CHCHD10, RNLS, GEMIN6, C14orf93, SLC25A19, ASNSD1, MT-ND5, RHBDD2, HBB, ETV7, KLRF1, KIZ, APH1B, HMGN1, CCDC112, UFSP2, F8, CBLL1, P4HA2, ERCC8, ATP5MK, MT-ND1, TRIP10, PDCL3, DEPTOR, VDAC1, UQCC5, LPAR6, GSTM2, ZNF837, ERGIC2, ABI3, IDH2, NSRP1, CD40LG, STEAP4, TPK1, ZBED5, PCYT1B, SAP18, SCN1B, SCFD1, ZCCHC10, ZNF821, FRG1, SHD, HMGN3, RTL8A, STX8, HAPSTR1, RPS15, NRSN2, PPDPF, KCTD6, ARPC1A, IER3IP1, FIGNL1, CSPP1, S100A11, ATOX1, SYTL3, NCR3, IFT80, COTL1, RBFA, S100A10, LCP1, TMEM126A, CYC1, AP3S1, HGD, ZNF385A, CDC42EP1, SIRPB2, GLUL, DRAP1, HSF4, FAAP24, GPATCH4, CCL2, DNAJC6, FMO4, NDUFC1, KLRK1, APOBEC3D, SMAP1, MTIF3, IDH3A, IWS1, FZD6, ALOX5AP, COX6C, TICAM1, YIPF1, TXNDC9, PRIM1, APOO, MGST1, S100Z, TVP23B, DNAH6, LYRM2, LSM7, UBA2, RCBTB2, RAD23A, SEPTIN4, SDHAF4, LAPTM4B, ERRFI1, BBOF1, OR4D1, CENPU, DERA, RPL22L1, STC2, NIT2, KLRD1, S100B, ABITRAM, WASHC2A, PTGER4, NTRK3, FAM161A, FPR3, PDLIM1, ATP5PF, MED31, CFL2, COPS7A, CETN3, GNLY, POLR3F, GBP3, EIF4EBP3, ANKRD9, OAT, GPR3, TCN1, CYBB, ZCRB1, PPID, CASP3, UQCR10, RPL7, PIGF, CCL4, RAB3A, CWF19L2, USF2, SNX6, DMKN, FAM114A1, NEK11, TEX9, CLPTM1, IGF2BP2, CUL1, NUP37, BABAM2, FCER1G, CEP15, LSMEM1, LYZ, HBA1, ATP6V1G1, RGS1, GAR1, GLOD4, NUCB2, SMIM19, GTF2H2, CEBPZOS, FKBP1C, FKBP2, ZMAT2, MOB4, OXSM, ID3, NRGN, POU2AF1, PGLYRP1, BCAP29, TMEM60, CCL3, PCIF1, ISOC1, LDHA, HMMR, IMPA2, ACP1, ZNF80, LPCAT4, TUBB4A, ATIC, ECHDC1, REEP3, PABPC3, ZNF575, MAK16, TMOD1, TAF12, KCTD18, MT-ATP6, MRPS35, MFAP1, STAC3, ZNF610, RNF146, MAP1B, HDGFL2, RBM17, POLR2K, PDE9A, TSLIG1, TNFRSF10C, CCDC85B, CD8A, PRKCH, MT-ATP8, METTL22, TTF1, AK6, SCAF1, FHL1, KLF10, NBL1, SMKR1
Column: mmc7.xlsx-Sheet1-Unnamed_4

Genes (471): CSPP1, NDC80, NGLY1, MISP3, LPAR6, NDRG3, MRPL13, TIMP1, TRIP10, RBFA, ZNF528, PYHIN1, SETD9, TEX9, ITGB1, RHBDD2, ANAPC13, BBOF1, OAT, CAPZA1, BAG5, PIGF, ENPP2, NTRK3, ZDHHC3, STAC3, MTIF3, ELOB, ANXA3, NUDT15, PPBP, NIT2, CBLL1, GAR1, SFR1, UFSP2, MYCT1, SLC25A19, TRAPPC3, UBE2L6, IMPA2, ARPC4, DRAP1, OARD1, HMGN1, RPL6, SNRPC, LAMP5, HDGFL2, METTL22, RTRAF, IPPK, CD27, DNASE1L3, RPGRIP1L, NUP35, NEK11, R3HDM4, OR4D1, LIN7B, HP1BP3, CEP15, P4HA2, TATDN1, STC2, CASP3, C1orf162, S100B, CABP4, GPATCH4, BNIP1, ZNF37A, EEF1AKMT1, ERGIC2, RGS1, UBE2E1, RING1, LAPTM4B, PARPBP, EIF4EBP3, ATP5MF, GPR18, HMMR, NEXN, S100A10, ATP5MK, PFDN1, APH1B, PTS, PSMC4, CUL4B, STMP1, THAP6, HMGN3, RBPMS2, ASNSD1, DLEU7, DTX3, METTL5, ACP1, POU2AF1, USF2, GFPT2, COPZ1, COL4A1, CCL3, ALG6, SMIM19, KIN, PRPF40B, IFT52, MAK16, ANTXR1, EMC2, ZNF468, FKBP1B, AK9, IDH2, ZCCHC10, POT1, DBNDD1, SH3BGRL, MKS1, SKA1, FOXP3, TUBB4A, HGD, IFT25, C14orf93, AK6, TGFB1, ZNF610, HNRNPH3, SMAP1, CXCL10, KCTD18, PDIA3, CWF19L2, OXSM, SCN1B, SPACA9, ZC4H2, CD58, EXT2, TVP23B, CLIC3, POTEE, GPX3, GZMK, MORN2, PCBD1, ZBED5, SFRP1, CNBP, ANP32A, CSTA, PEG10, RGS2, TSLIG1, FASTKD3, TGFB1I1, BABAM2, VDAC3, RNLS, TAF9, PNPLA2, IWS1, CWC22, HBA1, IGF2BP2, CETN3, LAMTOR1, ELOA, PCBP1, CKAP2, RBP7, LYZ, ZNF616, YIPF1, TXNDC9, STX8, HBB, MDH1, RTL8A, REEP3, CLEC4E, TTF1, FCER1G, ALOX5AP, COL1A2, COMMD8, TRMT10C, UPF2, NUDT7, SPCS1, ATP6V1E1, RBMX2, ZNF426, CD2, CTTN, PRKCH, CDC42EP1, F8, VDAC1, CYBB, MED31, PRIM1, PTMS, RPS27, PCNP, TMEM158, CST3, EVI2B, GTPBP4, CLEC9A, DYNC2LI1, FTCDNL1, ISOC1, ATP6V1G1, KLRK1, ERCC8, AP3S1, KLRF1, GEMIN6, SNCA, GLUL, MOB4, MATN2, HAPSTR1, SCFD1, FRG1, RPL7, JAKMIP1, CENPU, ZNF80, PABPC3, MTERF1, RAD23A, C20orf96, NDUFC1, PCYT1B, METTL18, ATP5PF, RPL26L1, CD3E, RBM17, ABHD5, MAP1LC3A, CCNB1IP1, CLPTM1, CISD1, SUMO1, GLIPR2, CUTC, LYSMD2, C1D, SMAGP, SAP18, NIT1, HIGD1A, RTP4, ETV7, NUCB2, APOE, TNC, CAV1, COX6C, S100A11, CGRRF1, PDLIM1, NFIX, PEX11B, FIGNL1, TNFRSF10C, BATF2, GPR34, PDE9A, POLR3F, MAGOH, CASP8, KRT86, DCTN6, PLAAT4, ATP5F1E, BCAP29, FN3K, HAT1, APOO, FKBP2, NDUFB4, C12orf75, TMEM116, MAP1B, DEPTOR, POLR2K, GPR137, KCTD6, VEGFB, DCN, PLA2G7, TMEM126A, RXFP2, RTN2, RPLP2, TAF3, EFL1, DNAH6, LILRB2, STX17, ZNF146, DMKN, GTF2H5, ESF1, RGS18, FBXO7, CD69, CCL2, FPR1, GBP3, SEPTIN4, TPK1, NUTF2, EIF1B, ZCRB1, SLC31A2, TTC38, FAM114A1, RPL7L1, CENPW, VIT, KHSRP, MTCH2, LDHA, CLEC4D, LSMEM1, CCDC112, KLRD1, CEBPZOS, TXN, GAPT, ECHDC1, SHISA8, ABI3, KCNMB1, RWDD2A, SHD, MMAA, TMOD1, COL7A1, NUP37, FAM227B, RPF2, MED27, ZNF385A, COL12A1, DNAJC6, KALRN, APOBEC3D, GSTM2, RNASE3, COTL1, PPID, DNM1L, ATOX1, SNRPB2, PA2G4, SLC35F6, CCL3L3, VBP1, UBA2, DERA, PLP2, MEIS1, TAF15, PCIF1, PAK1IP1, TRMT10A, LGALS12, WASHC2A, RPL28, FXYD5, THOC7, NDUFA3, METAP2, CINP, GLOD4, AKAP9, UQCC5, LY96, ABLIM2, FAM161A, DPH6, HADHB, ATP6V0E1, NSRP1, MGST1, PPDPF, ACOT4, CALM2, GGPS1, JKAMP, CCL4, NRSN2, SDF4, ABITRAM, RAB3GAP1, TAF12, INTS10, ARMC6, MRPS35, UQCRC2, RPL22L1, RNF146, CARD16, NENF, CDC42, NDUFB5, LYRM2, GPR3, NRGN, ZC3H15, AMN1, DCPS, SUB1, IFT80, TCN1, HSF2, COL4A2, SIRPB2, ATP6V1D, BEX4, PDCL3, FHL1, CD40LG, NXPH4, ZNF449, SNRPG, MED4, ZMAT2, HCST, ODAD4, KIZ, ZNF821, RPS27L, TMEM117, TEX30, LXN, SKIC8, PDCD5, BOLA3, TANK, MYL9, ZNF22, TSC22D3, POP4, SNX3, MFAP1, ARRDC3, KLF10, BTLA, THAP1, FPR3, CFL2, ECI2, RNF208, SNX6, GMPR, GGACT, PRELID3B, LRRC28, MTHFD1L
Column: mmc4.xlsx-Sheet1-Table_S3_Lists_of_newly-identified_NAD-RNAs_in_PBMCs_of_middle_adults_n_683_related_to_Figure_4
Caption: identify a total of 809 NAD-RNAs from human PBMCs (Figure 4A and Tables S2, **S3**)  Table S3. Lists of newly-identified NAD-RNAs in PBMCs of middle adults (n = 683), related to Figure 4

Genes (483): GPR137, EXT2, MT-ATP6, PDCD5, DCTN6, ABI3, SUMO1, TNC, YIPF1, MKS1, HSF2, HAPSTR1, RPL6, POT1, ZNF821, NDRG3, MGST1, PTMS, SCN1B, CCL2, NUDT7, TSLIG1, EIF1B, TMEM158, SAP18, POLR2K, FN3K, COMMD8, DPH6, ERCC8, ESF1, CAPZA1, TBCE, CXCL10, NENF, SPCS1, NFIX, SMAP1, PEG10, SHISA8, SNRPG, HMGN3, NXPH4, ZMAT2, OXSM, ZNF610, ELOA, MFAP1, ZC4H2, SIRPB2, PSMC4, PRIM1, PDE9A, LXN, ATP5MK, ANXA3, VEGFB, TRMT10C, LGALS12, TAF3, APOBEC3D, CLEC4D, DERA, RNASE3, CFL2, ATP5F1E, AMN1, LAMTOR1, ABHD5, LIN7B, MEIS1, TCN1, PRPF40B, NRGN, TPK1, CTTN, RGS1, SMAGP, ZNF37A, ETV7, CD58, ZNF449, NDC80, KLRF1, RWDD2A, ENPP2, TRIP10, PTS, FHL1, CINP, APOO, HMMR, SLC35F6, HBA1, RBMX2, MATN2, RNF208, NEK11, DNASE1L3, RTL8A, KLRD1, CALM2, DMKN, POLR3F, RPS27L, C1orf162, KIZ, TAF15, NUDT15, UPF2, MT-CO3, ATP6V1G1, VIT, OR4D1, VDAC3, TANK, NDUFB5, CENPU, DEPTOR, RTN2, EIF4EBP3, GZMK, INTS10, GTPBP4, GPATCH4, IDH2, SDF4, SNX3, LYZ, PLP2, REEP3, NIT2, MTERF1, ZCRB1, KIN, GSTM2, LAMP5, RPL22L1, ATP5PF, GLIPR2, PIGF, ACOT4, HADHB, NBL1, GGACT, MED31, TRMT10A, GMPR, CCL4, SPACA9, GPR34, CASP3, TMEM117, UQCRC2, MMAA, DNM1L, TGFB1, GPR3, TMEM116, GPX3, SMIM19, SCFD1, NDUFB4, RBFA, MRPS35, TEX9, MT-ND2, ERGIC2, EMC2, CD3E, SKA1, KLRK1, SLC25A19, HGD, CUTC, METTL18, IMPA2, CAV1, NSRP1, TUBB4A, CST3, MAK16, RBM17, SNRPC, PDCL3, RPF2, ALG6, RING1, FAM227B, NGLY1, CBLL1, BAG5, MRPL13, GEMIN6, THAP1, DCN, FAM161A, GGPS1, PLA2G7, DYNC2LI1, TNFRSF10C, RTRAF, USF2, SH3BGRL, KHSRP, MAP1B, COL4A1, ALOX5AP, BATF2, C14orf93, TAF12, GLUL, HCST, NUCB2, POU2AF1, KALRN, LPAR6, CEP15, RPLP2, CASP8, PARPBP, NDUFA3, MTHFD1L, FXYD5, ZNF80, PRKCH, NDUFC1, DBNDD1, DRAP1, CETN3, LYSMD2, ZCCHC10, KRT86, BTLA, ZC3H15, IGF2BP2, FOXP3, NUTF2, TTC38, PPBP, FAM114A1, COL1A2, ATOX1, FRG1, CLPTM1, FCER1G, ANTXR1, STC2, RHBDD2, MTCH2, S100A11, RPL26L1, PCBD1, TIMP1, IFT80, PPID, FBXO7, LRRC28, RPL28, SFR1, MYL9, TSC22D3, SUB1, AK9, THAP6, IWS1, IPPK, F8, MT-ND4L, CISD1, RPGRIP1L, MED4, MOB4, MT-ND1, HBB, LAPTM4B, TMEM126A, UBA2, LY96, BNIP1, APOE, ASNSD1, ABLIM2, P4HA2, DTX3, ECI2, HMGN1, CENPW, CD40LG, FKBP1B, COX6C, METTL22, CKAP2, SETD9, TXN, ACP1, FPR1, COL7A1, RBP7, VBP1, ARRDC3, UBE2L6, GAPT, BBOF1, RAD23A, ZNF146, UFSP2, OARD1, C20orf96, ZNF426, CABP4, ZNF616, BOLA3, ELOB, APH1B, CLEC9A, TGFB1I1, SLC31A2, ARPC4, C12orf75, TVP23B, SNX6, RPS27, METAP2, ATP6V1D, CUL4B, STX17, HNRNPH3, CSTA, CEBPZOS, DNAJC6, RXFP2, BCAP29, ARMC6, NUP37, MT-ND4, JKAMP, CNBP, RGS18, RGS2, CD27, MT-ATP8, CWC22, CWF19L2, CCL3L1, THOC7, SEPTIN4, SFRP1, GPR18, ZNF528, RNF146, LYRM2, PNPLA2, FKBP2, GLOD4, AP3S1, MDH1, CCDC112, CCNB1IP1, ABITRAM, CDC42, RPL7, ZNF385A, AKAP9, PA2G4, WASHC2A, HP1BP3, ECHDC1, GBP3, CD2, PDIA3, TEX30, FIGNL1, MORN2, MT-CYB, MT-ND6, VDAC1, HDGFL2, AK6, MT-ND5, R3HDM4, GFPT2, NTRK3, TMOD1, SKIC8, KLF10, PRELID3B, ATP6V1E1, PCIF1, COL4A2, HAT1, TAF9, PLAAT4, FASTKD3, TRAPPC3, DCPS, OAT, UQCC5, ZBED5, POP4, PCYT1B, CYBB, MAGOH, RAB3GAP1, GTF2H5, CARD16, PCBP1, CCL3, CLIC3, DLEU7, KCTD18, ODAD4, EFL1, PABPC3, SNCA, HIGD1A, STAC3, COTL1, STX8, GAR1, IFT52, UBE2E1, ZDHHC3, C1D, ATP6V0E1, RPL7L1, COPZ1, EEF1AKMT1, S100B, NRSN2, TATDN1, PDLIM1, CSPP1, MYCT1, NEXN, NUP35, CGRRF1, TTF1, POTEE, NIT1, SHD, MAP1LC3A, MED27, SNRPB2, PAK1IP1, STMP1, LDHA, LSMEM1, KCTD6, BEX4, PPDPF, ZNF22, DNAH6, LILRB2, ANAPC13, ITGB1, ATP5MF, BABAM2, ZNF468, TXNDC9, FPR3, JAKMIP1, COL12A1, RTP4, EVI2B, RNLS, METTL5, CLEC4E, PYHIN1, ISOC1, IFT25, PFDN1, CD69, MISP3, MTIF3, S100A10, PCNP, RBPMS2, FTCDNL1, KCNMB1, ANP32A, PEX11B, CDC42EP1
Column: mmc4.xlsx-Sheet1-Unnamed_6
Caption: identify a total of 809 NAD-RNAs from human PBMCs (Figure 4A and Tables S2, **S3**)  Table S3. Lists of newly-identified NAD-RNAs in PBMCs of middle adults (n = 683), related to Figure 4

Paper: PMC10716591 (part 1 of 2)
